Source: Rummagene, which extracts columns of genes from supplementary tables. Genes are given as human symbols even where the study used another organism, and not in the table's order.

Genes (153): ABAT, ADAMTSL1, ADGRE1, ADSS2, AHCTF1, AKT3, ALLC, CAMSAP1, CAND2, CARHSP1, CATSPERE, CEP170, CHL1, CNST, CNTN4, CNTN6, COLEC11, COX20, CPLANE1, CRBN, CRHR1, DCDC2C, DENND4C, DESI2, DIP2C, DRC8, FHIP1A, GATB, GCSAML, GEMIN4, GLOD4, GLT6D1, HAPSTR1, HAUS6, HNRNPU, HTR7, IL5RA, INSR, KANSL1, KCNT1, KIF13A, KIF26B, LARP4B, LRBA, LRCH4, LYPD8, MAB21L2, MAPT, MBD3L2, MBD3L3, MBD5, METTL22, MKRN2, MKRN2OS, MPHOSPH8, MRM3, MYT1L, NIPBL, NLRP3, NUP153, NUP155, NXN, OR11L1, OR13G1, OR14A16, OR14A2, OR14I1, OR14K1, OR1C1, OR2AJ1, OR2AK2, OR2B11, OR2C3, OR2G2, OR2G3, OR2G6, OR2L13, OR2L2, OR2L3, OR2L5, OR2M3, OR2M4, OR2M5, OR2T10, OR2T11, OR2T2, OR2T27, OR2T29, OR2T3, OR2T33, OR2T34, OR2T4, OR2T5, OR2T7, OR2T8, OR2W3, OR6F1, ORC4, PABPC4L, PGBD2, PLIN2, PMM2, PRSS48, PSPC1, PXDN, RAF1, RGPD3, RPL32, RPP30, RPS3A, RPS6, RPSA2, RRAGA, SAXO1, SCCPDH, SDCCAG8, SH3BP5L, SH3D19, SMYD3, SNTG2, SOHLH1, SPMIP3, SPPL2C, ST6GAL2, STH, TFB2M, TLCD3A, TMEM186, TMEM40, TPO, TRIM58, TRNT1, TSEN2, USP7, VPS53, WDR70, ZBTB18, ZMYM2, ZMYM5, ZNF124, ZNF496, ZNF557, ZNF626, ZNF66, ZNF669, ZNF670, ZNF672, ZNF675, ZNF681, ZNF692, ZNF695, ZNF726, ZNF737
Column: mmc2.xlsx-Groupwise_CNV_genes-Group_A

Genes (961): AATF, ABCC1, ABCC6, ABHD11, ABR, ACACA, ACP1, ACP6, ACR, ACTRT2, ADAM30, ADAMTS16, ADAMTS17, ADAP1, ADCK5, ADCYAP1, ADD1, ADM2, ADORA2A, AEBP2, AFF2, AGPAT5, AGXT, AHRR, AIFM3, AIMP2, AKAIN1, AKAP10, AKNA, ALAD, ALDH1A3, ALDH3A1, ALDH3A2, ALG12, ALKAL2, ALKBH5, ALPG, ALPI, ALPP, AMBP, AMN, AMZ1, ANGPT2, ANKMY1, ANKRD34A, ANKRD35, ANKRD37, ANKRD61, ANKRD9, ANO7, AQP12A, AQP12B, ARFRP1, ARHGAP28, ARHGEF10, ARSA, ARVCF, ASB7, ASPNAT, ATG4B, ATP2A1, ATP5ME, ATP6V1G1, ATPAF2, ATR, ATXN2L, B3GAT1, B9D1, BAG5, BAIAP3, BAZ1B, BCL7B, BCL9, BCR, BDH1, BLK, BMERB1, BOK, BRAT1, BRD1, BRD10, BRD9, BSPRY, BUD23, C17orf78, C1QTNF1, C1QTNF8, C22orf15, C22orf39, C6orf120, C8orf33, C8orf74, C9orf43, CABIN1, CACNA1H, CALML6, CANT1, CAPN10, CATSPERQ, CCDC102B, CCDC110, CCDC116, CCDC127, CCDC154, CCDC27, CCZ1, CD160, CD19, CD99L2, CDC16, CDC26, CDC42BPB, CDC42EP5, CDC45, CDR2, CEP104, CEP19, CEP20, CEP72, CERS3, CETN1, CFAP74, CFAP96, CGNL1, CHAMP1, CHCHD10, CHD1L, CHKB, CHLSN, CHML, CHRNG, CHST12, CHSY1, CIMAP1B, CINP, CKB, CLCN7, CLDN23, CLDN3, CLDN4, CLDN5, CLIP2, CLMP, CLN8, CLPTM1L, CLTCL1, CLUL1, CNOT3, COA8, COL27A1, COL6A1, COL6A2, COLEC12, COMMD5, COMT, COPS3, COPS9, COX19, CPLX1, CPSF1, CPT1B, CRAMP1, CRELD2, CRKL, CRTAM, CSMD1, CTBP1, CTNND2, CTSB, CYP2W1, CYP4V2, CYTH1, CYTH3, D2HGDH, DACT2, DAGLB, DDT, DDTL, DDX51, DDX52, DEFA4, DEFA6, DEFB1, DEFB134, DENND6B, DERL3, DFFB, DGAT1, DGCR2, DGCR6, DGCR6L, DGCR8, DGKQ, DHRS11, DIS3L2, DLG1, DLGAP1, DLGAP2, DLL1, DMRT1, DMRT2, DMRT3, DNAAF3, DNAJB6, DNAJC30, DOCK4, DOCK8, DOK6, DPRX, DRC3, DRG2, DRICH1, DTYMK, DUSP14, DUSP28, DYNC1H1, DYNC2I1, DYNLT2, DYNLT2B, DZIP3, ECEL1, EEF1A2, EEF2K, EIF2AK1, EIF3B, EIF3C, EIF4H, EIF5, ELFN1, ELN, EMILIN2, ENGASE, ENOSF1, EP400, EPB41L3, EPN2, EPS8L1, ERI1, ERICH1, ERMARD, ERMP1, ESS2, ESYT2, EVPLL, EXO1, EXOC3, EXOC3L4, F11, FAAP20, FAHD1, FAM120B, FAM149A, FAM167A, FAM193A, FAM220A, FAM53A, FARP2, FAT1, FBXL6, FBXL7, FBXO25, FBXO45, FBXW10, FCAR, FDFT1, FGFR3, FGFRL1, FH, FKBP15, FKBP6, FLCN, FLII, FMN2, FMO5, FNDC11, FNTA, FOXC1, FOXD4, FOXH1, FZD9, GABRA3, GABRD, GABRQ, GAK, GAL3ST2, GALNT9, GAS6, GATA4, GEMIN4, GET4, GGNBP2, GGT1, GGT5, GGTLC3, GID4, GJA5, GJA8, GK5, GLB1L2, GLB1L3, GLDC, GLIS3, GLOD4, GMDS, GMEB2, GNA12, GNAZ, GNB1, GNB1L, GNPTG, GP1BB, GP6, GPC1, GPER1, GPHRA, GPHRB, GPR146, GPR35, GPT, GRAMD1B, GRAP, GRAPL, GREM2, GRID2IP, GRK4, GSC2, GSTT1, GSTT2, GSTT2B, GTF2I, GTF2IRD1, GTF2IRD2, GUCA1C, GUCD1, HAGH, HAO2, HAUS3, HCFC1, HDAC10, HDHD3, HDLBP, HELT, HELZ2, HES5, HGSNAT, HIRA, HJV, HMGCS2, HNF1B, HOOK3, HS3ST6, HSD3B1, HSD3B2, HSP90AA1, ICE1, IDUA, IFT140, IGF1R, IGFALS, IGLL1, IGLL5, IL17REL, IL33, ING5, INTS1, INTS15, IQCE, IRX1, IRX2, IRX4, ITGA10, JHY, JPT2, KANK1, KBTBD11, KCNQ2, KCNT2, KCNV2, KDELR2, KDM4C, KIF12, KIF1A, KIFC2, KIR2DL1, KIR2DL3, KIR2DL4, KIR3DL1, KIR3DL2, KIR3DL3, KLC1, KLHDC7B, KLHL22, KLKB1, KMO, L3MBTL4, LAIR1, LAIR2, LAT, LAT2, LENG1, LENG8, LENG9, LETM1, LFNG, LGALS3BP, LGALS9C, LHX1, LIAT1, LILRA1, LILRA2, LILRA3, LILRA4, LILRA5, LILRA6, LILRB1, LILRB2, LILRB3, LILRB4, LILRB5, LIMK1, LINS1, LIX1L, LLGL1, LMBR1, LMF1, LMF2, LPCAT1, LPIN2, LRP2BP, LRRC14B, LRRC28, LRRC47, LRRC75B, LRRK1, LRRTM4, LYSMD4, LZTR1, MAB21L4, MAD1L1, MAEA, MAFK, MAP1LC3C, MAPK1, MAPK11, MAPK12, MAPK7, MAPK8IP2, MAPK8IP3, MARF1, MARK3, MBOAT7, MCPH1, MECP2, MED10, MED15, MED9, MEF2A, MEGF6, MEIOB, MELTF, METTL27, METTL4, MFAP4, MFHAS1, MICALL2, MIEF2, MIF, MIOX, MLANA, MLC1, MLXIPL, MMEL1, MMP11, MMP17, MNX1, MOK, MORC1, MOSMO, MOV10L1, MPRIP, MPV17L, MRM1, MRM2, MRM3, MRPL36, MRPL40, MRPS34, MSANTD1, MSRA, MSRB1, MTERF4, MTMR9, MTNR1A, MUC20, MUC4, MXD4, MYADM, MYH11, MYL12A, MYL12B, MYL5, MYO15A, MYO19, MYOM1, MYOM2, NADK, NBPF10, NBPF11, NBPF12, NCAPG2, NCAPH2, NCBP2, NCF1, NCR1, NDC80, NDE1, NDUFA10, NDUFB10, NDUFS6, NEIL2, NELFA, NEU4, NFATC2IP, NICOL1, NKD2, NKX1-1, NLRP12, NLRP2, NLRP7, NME3, NOC4L, NOM1, NOMO1, NOMO3, NOP14, NOTCH2, NOXO1, NPIPA1, NPIPA5, NPIPB4, NPIPB9, NRG3, NRROS, NRXN1, NSD2, NSUN2, NSUN5, NT5M, NTAN1, NUBP2, NUDT1, NUDT17, NXN, OCM, OPCML, OPN3, OR4F21, OR6B2, OR6B3, OR6M1, OR6X1, ORM1, ORM2, OTOS, P2RX6, PAK2, PANK4, PANX2, PAQR9, PASK, PCBP3, PCGF3, PCOLCE2, PCSK6, PCYT1A, PDCD1, PDCD2, PDCD6, PDE6B, PDLIM3, PDXDC1, PDZD4, PDZD9, PDZK1, PEMT, PEX11B, PEX26, PGPEP1L, PHF10, PHGDH, PI4KA, PIAS3, PIGB, PIGG, PIGW, PIGX, PIGZ, PIM3, PINX1, PLCH2, PLD5, PLD6, PLEKHA5, PLEKHG4B, PLS1, PLXNA3, PLXNB2, PMS2, POLE3, POLN, POLR3C, POLR3E, POLR3GL, POMK, PPDPF, PPIL2, PPM1F, PPP1R12C, PPP1R13B, PPP1R16A, PPP1R3B, PPP1R7, PPP2R5C, PPP6R2, PRAG1, PRDM16, PRKAB2, PRKCG, PRKCZ, PRODH, PRPF31, PRPF4, PRPF8, PRPSAP2, PRR16, PRR21, PRSS55, PRSS56, PRXL2B, PSMB1, PSMG3, PTK6, PTPRH, PTPRN2, PTX4, PUM3, PUS1, RAB27A, RAB36, RAB39B, RABEP2, RABL2B, RAC1, RAI1, RANBP1, RANBP6, RASA3, RASD1, RBFOX3, RBM8A, RCOR1, RDH13, RECQL4, REG4, RETNLB, RFC2, RFLNB, RFX3, RGL4, RGS12, RGS3, RGS7, RIC1, RILP, RIMBP3, RIMBP3C, RNF112, RNF115, RNF151, RNF168, RNF183, RNF212, RNF32, RNF4, RNPEPL1, RP1L1, RPA1, RPH3AL, RPL10, RPL3L, RPL8, RPS2, RPS9, RRN3, RSL24D1, RSPH10B, RSPH14, RTEL1, RTL10, RTN4R, RTN4RL1, RTP5, RUBCN, RUMY2, SACK1G, SBF1, SCARF1, SCARF2, SCN3B, SCO2, SCRT1, SDF2L1, SDHA, SDR42E2, SELENOO, SELENOS, SENP5, SEPTIN2, SEPTIN5, SERPIND1, SERPINF1, SERPINF2, SFSWAP, SH2B1, SH3BP2, SH3YL1, SHANK3, SHMT1, SLBP, SLC12A7, SLC25A1, SLC26A1, SLC2A11, SLC31A1, SLC31A2, SLC33A2, SLC35G5, SLC39A4, SLC43A2, SLC46A2, SLC47A1, SLC47A2, SLC49A3, SLC51A, SLC52A2, SLC5A10, SLC6A18, SLC6A19, SLC6A3, SLC6A4, SLC6A8, SLC75A1, SLC7A4, SLC9A3, SMARCA2, SMARCB1, SMCHD1, SMCO1, SMCR8, SMIM1, SMOC2, SMYD4, SNAP29, SNED1, SNRPA1, SNRPD3, SNX25, SNX8, SORBS2, SOX7, SOX8, SPECC1, SPECC1L, SPNS1, SPON2, SPSB3, SRD5A1, SREBF1, SRMS, SSTR5, STK25, STMN3, STX1A, SUN1, SUSD2, SYCE3, SYNM, SYNRG, SYT5, TACC3, TADA2A, TANGO2, TARS3, TBC1D28, TBC1D3G, TBC1D3H, TBL2, TBL3, TBP, TBX1, TBX15, TCF12, TDRP, TECPR2, TELO2, TENT4A, TERT, TFDP2, TFRC, TGIF1, THAP4, THAP7, THBS2, THOC1, TIMM22, TIMP2, TLCD2, TLCD3A, TLR3, TM2D3, TM4SF19, TMC4, TMEM129, TMEM175, TMEM18, TMEM184A, TMEM200C, TMEM204, TMEM255B, TMEM268, TMEM270, TMEM52, TMLHE, TMX3, TNC, TNFAIP2, TNFRSF13B, TNFRSF14, TNFRSF6B, TNFSF15, TNFSF8, TNIP2, TNK2, TNKS, TNNI3, TNNT1, TOM1L2, TONSL, TOP3A, TOP3B, TP73, TPD52L3, TPPP, TPRG1L, TPSAB1, TPSD1, TRABD, TRAF3, TRAT1, TRIM50, TRIML1, TRIML2, TRIP13, TRMT2A, TRMT61A, TRPC1, TSEN34, TSR3, TSSK2, TTC23, TTLL8, TTYH1, TTYH3, TUBA8, TUBGCP6, TUFM, TVP23B, TXNIP, TXNRD2, TYMP, TYMS, U2SURP, UBASH3B, UBE2I, UBE2L3, UBE2QL1, UBE3C, UBXN7, UFD1, UFSP2, UHRF2, ULK1, ULK2, UNC13C, UNCX, UNKL, UPB1, UPF3A, UQCC4, UQCRC2, USP14, USP18, USP36, USP42, UVSSA, VIPR2, VLDLR, VPREB3, VPS28, VPS37D, VPS53, VWA3A, WARS2, WDR20, WDR27, WDR31, WDR53, WDR64, WDR81, WHRN, WRAP73, XKR6, XRCC3, XRN1, YDJC, YES1, YPEL1, ZBED4, ZBTB14, ZDHHC11, ZDHHC19, ZDHHC4, ZDHHC8, ZFAND2A, ZFP37, ZFP42, ZFTRAF1, ZFYVE21, ZFYVE28, ZGPAT, ZNF141, ZNF16, ZNF202, ZNF250, ZNF331, ZNF34, ZNF517, ZNF595, ZNF596, ZNF618, ZNF697, ZNF7, ZNF70, ZNF721, ZNF732, ZNF74, ZNF813, ZNF839, ZNF853, ZNG1A, ZNHIT3
Column: mmc2.xlsx-Groupwise_CNV_genes-Group_B

Genes (456): ACAD8, ACAP3, ACOXL, ACRV1, ACSL1, ACSS1, ACTRT2, ADAM8, ADAMTS15, ADAMTS18, ADAMTS8, ADAP2, ADCY2, ADCY9, ADGRA1, ADNP2, AFDN, AGA, AGPAT2, AGRN, AJM1, ALDOA, ANAPC1, ANKRD37, ANKRD65, ANTKMT, APBA2, APLP2, APMAP, ARHGAP32, ARHGDIG, ARRDC1, ASPHD1, ATAD3A, ATAD3B, ATAD3C, ATAD5, ATP10A, ATP9B, AURKAIP1, AXIN1, B3GALT6, B3GAT1, B4GALNT3, BARX2, BCL2L11, BNIP3, BOLA2B, BUB1, C16orf54, C18orf63, C1QTNF12, C1orf159, C8G, CACNA1B, CALML6, CALY, CAMKMT, CAPN15, CARD9, CASP3, CBLN2, CCDC110, CCDC15, CCDC183, CCDC77, CCDC78, CCNL2, CDIPT, CDK11A, CDK11B, CDKN2AIP, CDON, CDRT15, CDRT4, CENPU, CFAP46, CFAP74, CFAP90, CFAP96, CFAP97, CHEK1, CHRNA7, CHST5, CHTF18, CIAO3, CLDN15, CLDN22, CLIC2, CLIC3, CNDP1, CNDP2, CNTNAP4, COPRS, CORO1A, COX10, CPTP, CREBBP, CRIPT, CRLF3, CST7, CTDP1, CYB5A, CYFIP1, CYP2E1, DCPS, DDX25, DECR2, DIPK1B, DIPK1C, DNASE1, DNLZ, DOC2A, DPH7, DPYSL4, DVL1, EBF3, ECHS1, EDF1, EGFL7, EHMT1, EI24, ENPP6, ENTPD6, ENTPD8, ENTR1, ENTREP2, EPAS1, ERC1, EVI2A, EVI2B, EXD3, FAAP20, FAM234A, FAN1, FASTKD3, FBLN7, FBXL16, FBXO15, FBXW10B, FBXW5, FEZ1, FIMP1, FIS1, FLI1, FNDC10, FOXRED1, FRG2B, FRMD1, FUOM, GABRA5, GABRB3, GABRD, GABRG3, GALNT11, GALNTL5, GALR1, GDPD3, GLB1L2, GLB1L3, GLRX3, GNB1, GNG13, GOLGA6L1, GOLGA6L2, GOLGA8J, GOLGA8T, GOLT1B, GPSM1, GYS2, HAGHL, HBA1, HBA2, HBM, HBQ1, HBZ, HELT, HEPACAM, HEPN1, HERC2, HES4, HES5, HIRIP3, HS3ST3B1, HSBP1L1, HYLS1, IAPP, IFT22, IGSF9B, INO80E, INPP5A, INTS11, IQSEC3, IRF2, ISG15, JAKMIP3, JAM3, JMJD8, KCNG2, KCNJ1, KCNJ5, KDM5A, KIF22, KIF25, KIRREL3, KLF13, KLHL17, KMT2C, KNDC1, LCN10, LCN15, LCN6, LCN8, LDHB, LRP2BP, LRPPRC, LRRC27, LRRC37B, LUC7L, MAGEL2, MALL, MAMDC4, MAPK3, MAZ, MBP, MCFD2, MCRIP2, MERTK, METRN, METTL26, MGMT, MIB2, MKRN3, MMEL1, MMP23B, MORN1, MPG, MRPL20, MRPL28, MRPL41, MSANTD2, MSLN, MTG1, MTMR10, MTRR, MVP, MXRA8, NADK, NCAPD3, NDN, NEBL, NEIL3, NETO1, NF1, NFATC1, NFRKB, NHLRC4, NINJ2, NIPA1, NIPA2, NKX6-2, NME4, NOC2L, NOTCH1, NOXA1, NPAP1, NPHP1, NSMCE3, NSMF, NTM, OCA2, OMG, OPCML, OTUD7A, PACRG, PAGR1, PANK4, PAOX, PARD6G, PATE1, PATE2, PATE3, PATE4, PAXX, PCDH15, PDIA2, PDLIM3, PERM1, PEX10, PFKP, PGAP6, PHPT1, PIGF, PIGQ, PITRM1, PKNOX2, PLCH2, PLEKHN1, PLOD3, PMP22, PMPCA, PNPLA7, POLR3K, PPM1B, PPP4C, PRAP1, PRDM10, PRDM16, PREPL, PRIMPOL, PRKCE, PRKCZ, PRR35, PRRT2, PRXL2B, PTGDS, PTGR3, PUS3, PUSL1, PWWP2B, PYGB, PYROXD1, QKI, QPRT, RAB11FIP3, RAB11FIP4, RAB39B, RAB40C, RABL6, RAD52, RBFA, RECQL, RER1, RGPD6, RGPD8, RGS11, RHBDF1, RHBDL1, RHOQ, RHOT2, RNF135, RNF223, ROBO4, RPUSD1, RPUSD4, RWDD4, SALL3, SAMD11, SCNN1D, SDF4, SEC16A, SEZ6L2, SIRAL1, SIX2, SIX3, SKI, SLC25A4, SLC35E2B, SLC37A2, SLC3A1, SLC66A2, SLC6A12, SLC6A13, SLCO1A2, SLCO1B1, SLCO1B3, SLX1A, SLX4, SNAPC4, SNRNP25, SNRPN, SNURF, SNX19, SNX25, SOCS5, SORBS2, SPATA19, SPN, SPRN, SPX, SRPRA, SSU72, ST14, ST3GAL4, STK32C, STOX2, STPG4, STT3A, STUB1, SULT1A3, SUZ12, SYCE1, SYNDIG1, TANK, TAOK2, TAS1R3, TBC1D22A, TBX6, TCERG1L, TEFM, TEKT3, TENM3, THYN1, TIMM21, TIRAP, TJP1, TLCD3B, TMEM141, TMEM218, TMEM219, TMEM231, TMEM240, TMEM278, TMEM45B, TMEM52, TMEM87B, TNFRSF14, TNFRSF18, TNFRSF4, TP53AIP1, TRAPPC11, TRIM16, TRPM1, TSHZ1, TTC7A, TTLL10, TUBGCP2, TUBGCP5, TVP23C, TVP23C-CDRT4, TXNL4A, UBE2J2, UBE3A, UFSP2, UTF1, UTP6, VENTX, VPS26B, VSX1, VWA1, WDR24, WDR90, WFIKKN1, WNK1, WWC2, YPEL3, ZBTB44, ZC3H6, ZC3H8, ZG16, ZMYND19, ZNF236, ZNF407, ZNF511, ZNF516, ZNHIT1
Column: mmc2.xlsx-Groupwise_CNV_genes-Group_C

Genes (197): A2M, ABCC9, ABCG2, ADCY1, AHSA1, AK1, ALDOC, APOD, APOE, APOLD1, AQP4, ARPP21, ASPM, ASPN, ATP5MF, BCAN, BCAS1, BCHE, BLCAP, BUB1, C3, CA2, CCDC59, CCL3L3, CCL4, CCNB1, CCNB2, CCNE2, CD34, CD83, CD9, CDC45, CDH6, CDK6, CENPE, CENPF, CENPU, CLSPN, CLU, CNIH2, CNTN1, COL12A1, COL1A1, COL1A2, COL3A1, COL4A1, COL5A2, CRABP1, CREB5, CRYAB, CRYM, CSGALNACT1, CST3, CXCL14, CXCL8, CYRIA, DCC, DCN, DDAH1, DOK5, DTL, E2F2, EBF1, EDNRB, EEF1A2, EGFR, ENC1, EOMES, ERBB4, FAM107A, FLT1, FN1, FOXP1, FOXP2, GAD1, GLI3, GOLIM4, GPX3, H1-10, H3-3B, H4C3, HELLS, HES5, HES6, IL33, ISL1, ITGA1, ITGB8, ITIH5, ITM2A, JPT1, KCNQ3, KCTD12, KHDRBS3, LHX1, LHX6, LIMCH1, LMO3, LMO7, LRP8, LTBP1, LUM, LUZP2, LY6H, MAF, MBP, MCM3, MEF2C, MIF, MKI67, MLLT3, MT-ATP6, MT-CO2, MT-CO3, MT-ND3, MT3, NEFM, NEUROD2, NEUROD4, NEUROD6, NME2, NPR3, NRXN3, NSG1, NSG2, NUSAP1, OGN, P2RY12, PCLAF, PCNA, PCP4, PCSK1N, PDGFRA, PDZRN3, PDZRN4, PEA15, PECAM1, PLP1, PLPPR3, PLS3, PMP2, PPP1R14B, PPP1R17, PSMA7, PTN, RAD51AP1, RDH11, RGS1, RGS5, RPRM, RPS17, RRM2, RUNX1T1, S100A16, S100B, SATB2, SEMA3C, SEMA5A, SERPINE2, SERTAD4, SFRP1, SH3BP5, SHTN1, SIRT2, SIX3, SLA, SLAIN1, SLC1A3, SLCO1C1, SLN, SOX14, SPARC, SPARCL1, SPP1, SSU72, ST18, ST8SIA5, SYT4, TAC1, TFPI, TM4SF18, TNC, TOMM7, TOP2A, TOX3, TOX4, TPX2, TSHZ3, TTYH1, UGT8, UNC5D, VIM, VSIG4, VSNL1, ZFHX3, ZIC2, ZNF521
Column: mmc3.xlsx-Table_S2-gene

Genes (1148): A1CF, AAGAB, ABCA10, ABCA5, ABCA6, ABCA8, ABCA9, ABCC5, ABCF3, ABHD16A, ABL1, ABTB2, ACADVL, ACAP1, ACAP2, ACSS1, ACTL6A, ACTR3B, ADAD1, ADAMTSL3, ADNP2, ADORA2A, ADRA2C, AGAP6, AGL, AIDA, AIF1, AIF1L, AIM2, AK1, AKAP17A, AKAP19, ALKBH4, AMOTL1, AMZ2, ANGPTL3, ANKAR, ANKRD28, ANKRD44, ANKRD49, AOX1, AP2M1, AP3B2, APOD, APOH, APOM, ARHGAP22, ARHGAP30, ARHGAP39, ARHGAP4, ARL8B, ARPC1A, ARPC1B, ARRB1, ARSG, ASAH2, ASAH2B, ASGR1, ASGR2, ASH1L, ASMT, ASMTL, ASNS, ASNSD1, ASS1, ATP11B, ATP13A3, ATP2B2, ATP6V1G2, AVPR1B, AVPR2, B3GNT5, BAG6, BAIAP2L1, BAIAP2L2, BANP, BARHL2, BBS7, BCL6B, BDH1, BHLHA15, BHLHE40, BIVM, BKGD, BMP2, BMPR1B, BNC1, BOLL, BPNT1, BPTF, BRI3, BSG, BTBD1, BTBD17, BTBD3, BTD, BUD31, C10orf53, C10orf71, C11orf91, C15orf40, C15orf61, C16orf95, C16orf96, C17orf58, C1orf115, C1orf116, C2, C22orf15, C2CD4C, C2orf66, C2orf69, C4A, C4B, C4BPA, C4BPB, C5orf22, C6orf47, C8orf82, C9orf72, CA5A, CA9, CABIN1, CACNG1, CACNG4, CACNG5, CAD, CADM3, CALML4, CALML6, CAPN3, CAPN7, CAPRIN1, CBX2, CBX4, CBX8, CBY1, CCDC107, CCDC122, CCDC146, CCDC150, CCDC39, CCDC73, CCIN, CCL24, CCL26, CCNDBP1, CCT6A, CD244, CD300A, CD300C, CD300E, CD300LB, CD300LD, CD300LF, CD5, CD59, CD6, CD72, CD93, CD99, CDAN1, CDC14A, CDC34, CDC42EP4, CDC7, CDH6, CDK11A, CDK18, CDK5RAP3, CDK9, CDR2L, CEP19, CFB, CHAT, CHCHD10, CHCHD2, CHPT1, CHRDL2, CHRNB1, CIMAP1D, CIMIP2B, CIZ1, CLDN11, CLDN7, CLEC10A, CLIC1, CLIC2, CLIC4, CLMB, CLN5, CLTA, COG1, COG3, COLQ, COMMD3, COMMD5, COMMD6, COQ10B, CORO7, COX4I1, CPB2, CPEB1, CPPED1, CPSF4, CPSF4L, CPSF7, CREB3, CRISPLD2, CRLF2, CRLS1, CSF2RA, CSNK1E, CSNK2B, CSRP2, CST1, CST11, CST2, CST3, CST4, CST5, CST7, CST8, CST9, CST9L, CSTF3, CSTL1, CTDNEP1, CTR9, CTSE, CUX1, CYBA, CYP3A5, CYP4F11, DAGLA, DAOA, DAZL, DBT, DCUN1D1, DDAH2, DDB1, DDT, DDTL, DDX17, DEPDC7, DERL3, DGAT2, DHRSX, DKK3, DLG1, DLG4, DLGAP5, DLX5, DLX6, DMC1, DMPK, DMWD, DNAH7, DNAI2, DNAJA3, DNAJB5, DNAJC1, DNAJC15, DNAJC19, DNM1, DOCK7, DOK7, DPF1, DPH3, DPH5, DPM2, DPYD, DRAM1, DRC9, DRGX, DROSHA, DTX2, DUSP10, DVL2, DVL3, DYRK3, E2F7, EAF1, EBLN1, EDEM1, EDNRB, EEIG1, EFHB, EGFR, EHD4, EHMT2, EIF2B5, EIF2D, EIF3M, EIF4G2, EIF5A, ELK4, ENC1, ENG, ENOX1, ENPP7, ENTPD6, EPB42, EPM2AIP1, ERCC5, ERCC6, EXOSC2, EXTL2, F11R, F8A2, F8A3, FABP4, FABP9, FADS1, FADS2, FADS6, FAM169A, FAM170B, FAM194C, FAM20A, FAM43A, FANCG, FAR1, FBXL3, FBXO3, FBXO31, FBXO45, FBXO46, FCAMR, FCER1A, FDPS, FDXR, FEN1, FERMT1, FGD5, FGF11, FGF14, FGL2, FIBCD1, FIS1, FNBP1, FOXA2, FOXC2, FOXF1, FOXH1, FOXL1, FPGS, FRMPD2, FRRS1, FSD2, FUBP3, FUT4, FXR1, FYTTD1, GABARAP, GABPB2, GABRD, GALNT1, GALNT11, GALNTL5, GANC, GBA2, GBP1, GBP2, GBP3, GBP4, GBP5, GBP6, GBP7, GDPD5, GFM2, GGT5, GGTLC1, GHRL, GINS2, GJD3, GLIPR2, GLS, GNAS, GNB1, GNB4, GNPTAB, GOLGA2, GOLGA6L10, GOLGA6L9, GOLPH3, GPANK1, GPHB5, GPR107, GPR142, GPR160, GPR83, GPR88, GPRC5C, GPS2, GPT, GRIN2C, GRIP2, GRK4, GRM7, GSTP1, GSTT2, GSTT2B, GTF2B, GTF2F2, GTF3C3, GTPBP6, GZF1, GZMM, HACL1, HAO1, HAUS2, HCFC1, HCN2, HEATR5A, HEATR6, HECW2, HELZ, HEPHL1, HEXB, HFM1, HGFAC, HHIPL2, HIBCH, HINT2, HIP1, HIPK3, HLX, HMCN2, HMOX2, HNF1A, HOMER2, HRCT1, HRH1, HS2ST1, HSBP1L1, HSH2D, HSPA1A, HSPA1B, HSPA1L, HSPB1, HSPD1, HSPE1, HTR3C, HTR3D, HTR3E, HTT, IARS2, IDH3G, IFI16, IFNA2, IFNA8, IFNK, IGBP1, IGLL1, IKBKE, IL10, IL17C, IL19, IL2, IL20, IL21, IL24, IL3RA, IL9R, INPP1, INSL4, INSL6, INSM1, IQCH, IRAK1, IRF8, ISM1, ITGBL1, ITLN1, ITLN2, ITPR1, JAG1, JMJD7, JMJD7-PLA2G4B, JOSD1, JPH3, KANK4, KAT2B, KCNE3, KCNG2, KCNH5, KCNH8, KCNJ16, KCNJ2, KCNJ4, KCNMB2, KCNMB3, KCTD11, KCTD12, KCTD18, KCTD2, KCTD4, KDELR3, KIAA0513, KIF19, KIFC2, KLHDC4, KLHDC9, KLHL24, KLHL35, KLHL36, KLHL6, KPNA2, KPNA7, L1CAM, LACC1, LAMA4, LAMC3, LAMP3, LANCL2, LCN2, LCP1, LCTL, LINGO2, LIPT2, LMLN, LMO2, LMO4, LMO7, LMTK2, LRCH3, LRPAP1, LRRC10B, LRRC14, LRRC18, LRRC24, LRRC31, LRRC39, LRRC57, LRRC63, LRRC8B, LRRC8C, LRRC8D, LRRFIP2, LRRN4, LRSAM1, LRTM3, LRWD1, LSG1, LSM2, LST1, LTA, LTB, LY6G5B, LY6G5C, LY6G6C, LY6G6D, LY6G6F, LYAR, LYSMD1, LYSMD2, LYVE1, MADCAM1, MAFF, MAP1LC3B, MAP2K5, MAP2K6, MAP6, MAP6D1, MAPK8, MAPKAPK2, MAPKBP1, MARK1, MARS2, MCCC1, MCF2L2, MDH2, MECP2, MED17, METTL21C, METTL6, MEX3B, MFN1, MFSD6, MGA, MIA3, MIB2, MICAL2, MIER2, MIF, MKKS, MLH1, MLLT10, MLLT11, MMP11, MMP23B, MNDA, MOB4, MOGAT2, MORN1, MRPL47, MRPS17, MRPS25, MSH5, MSMP, MSTN, MSTO1, MTHFSD, MTNAP1, MTNR1B, MUC20, MUC4, MVD, MYBPC1, MYCBP2, MYH16, MYL10, MYO1B, N4BP2, NAA10, NAB1, NADK, NAIF1, NALCN, NAPB, NAT10, NAT9, NAV3, NCBP2, NCR3, NCS1, NDFIP2, NDUFB5, NEU1, NEU3, NEURL4, NFKBIL1, NHERF1, NIPAL3, NKIRAS1, NKX2-2, NKX2-4, NLGN2, NMB, NMRAL1, NMS, NOL11, NOP14, NPAS2, NPC1L1, NPEPL1, NPR2, NPTX2, NR2C2, NRN1L, NSA2, NUCKS1, NUDCD3, NUFIP1, NUP214, NUP37, NXT1, OCM2, OGDHL, OPN1LW, OPN1MW, OR10H4, OR10X1, OR10Z1, OR13J1, OR2AT4, OR2S2, OR4F17, OR5M3, OR5M8, OR5M9, OR5T1, OR6K2, OR6K3, OR6K6, OR6N1, OR6N2, OR6P1, OR6Y1, OR8H1, OR8J1, OR8K1, OR8K3, OR8U1, ORAI2, ORMDL1, OSGEPL1, OTOP1, OTOP2, OTOP3, OXNAD1, P2RY8, PAK2, PALMD, PAM16, PANX1, PARD6G, PARG, PARK7, PARL, PARVA, PAX1, PCYT1A, PDAP1, PDCL3, PDE4D, PDHA2, PDRG1, PDZD2, PDZD4, PER3, PEX5L, PFDN2, PFKFB2, PGA3, PGA4, PGA5, PGAP1, PGM2L1, PHC3, PHF23, PHKG1, PI4KB, PIAS1, PIGO, PIGR, PIGX, PIGZ, PIK3CA, PIP5K1A, PIP5KL1, PITPNC1, PIWIL4, PKD1, PKLR, PKN2, PLA2G4B, PLA2G4D, PLA2G4E, PLA2G4F, PLA2G6, PLCB1, PLCB4, PLCL1, PLCL2, PLCXD1, PLEKHB2, PLSCR3, PM20D1, PMCH, PMP2, PMS1, PNPO, POLD3, POLR2A, POLRMT, POMZP3, POR, POU4F1, POU5F1B, PP2D1, PPP1R16A, PPP1R2, PPP2R3B, PPP2R5E, PRDM12, PRKAR1A, PRKCA, PRKCI, PRKCZ, PRKG1, PRKRIP1, PRPH2, PRR15L, PRRC2A, PRRG4, PSKH1, PSMD12, PSMD4, PSPH, PTBP2, PTCD1, PTGES2, PTRH1, PTRH2, PYHIN1, QPCTL, QRFP, QSER1, RAB26, RAB37, RAB39B, RAB3GAP2, RAB5A, RAB8A, RALGAPA2, RAP1GDS1, RASSF5, RBFA, RBM26, RBMXL1, RCAN3, RECK, RECQL4, RENBP, RER1, RFPL4B, RFTN1, RFTN2, RFX5, RGL4, RGP1, RGS12, RHBDD2, RHD, RHOH, RHOJ, RLN1, RLN2, RNF166, RNF168, RNF169, RNFT1, RPL12, RPL31, RPL35A, RPL38, RPL8, RPS17, RPS3, RPS4Y1, RPS6KB1, RSPH6A, RUMY1, RUNX3, RUSC1, RUSC2, SAMD7, SASS6, SATB1, SATB2, SAXO4, SCEL, SCG3, SCNM1, SDHAF2, SDK2, SEC13, SEC61G, SEC62, SEMA3D, SEMA6C, SENP5, SERP2, SERPINH1, SETMAR, SF3B1, SGMS1, SH2B2, SH2D3C, SH3BP5, SH3GL3, SH3GLB1, SHC2, SHOX, SIAH3, SIPA1L3, SIT1, SIX5, SKI, SKIL, SKOR1, SLAIN1, SLC10A2, SLC15A3, SLC16A11, SLC16A13, SLC16A6, SLC16A8, SLC18A3, SLC25A25, SLC25A30, SLC25A6, SLC26A9, SLC2A11, SLC2A4, SLC2A8, SLC30A10, SLC30A3, SLC30A7, SLC33A2, SLC35A3, SLC35E2B, SLC35G6, SLC36A4, SLC38A12, SLC39A10, SLC39A11, SLC39A4, SLC40A1, SLC41A1, SLC44A4, SLC45A3, SLC6A1, SLC6A11, SLC75A1, SLC7A14, SLC7A5, SLCO2B1, SLITRK1, SMAD3, SMAD6, SMARCB1, SMURF1, SNAI3, SNAP23, SNAP25, SNAPC1, SNRPD2, SNRPD3, SNTB2, SNX7, SOX2, SOX3, SOX9, SP2, SP6, SPAG8, SPATA31G1, SPATS2L, SPCS2, SPDYE6, SPECC1L, SPEM1, SPIC, SPMAP2, SPRY2, SPRY3, SPTA1, SPTBN5, SPTLC3, SRGAP2, SRRM1, SRRM3, SRY, SSR4, SSTR2, SSTR4, SSU72, ST6GALNAC4, ST6GALNAC6, STAB1, STARD5, STARD9, STAT1, STAT4, STK17B, STOML2, STXBP1, STYXL1, SUMF2, SUSD2, SYCP3, SYF2, SYNDIG1, SYNJ1, SYT1, SYT16, SYT7, TAC1, TAF1A, TAF1D, TASP1, TBC1D16, TBC1D4, TBC1D5, TBC1D8, TCP10L, TCP11L1, TEAD1, TECPR1, TESK1, TEX28, TFRC, TGIF2LY, TGM4, THBD, TIMM23B, TIPE2, TLN1, TM4SF19, TM6SF1, TMC3, TMEFF2, TMEM102, TMEM120A, TMEM128, TMEM130, TMEM138, TMEM184B, TMEM187, TMEM216, TMEM42, TMEM44, TMEM50A, TMEM52, TMEM62, TMEM87A, TMEM8B, TMEM95, TMLHE, TMOD2, TMOD4, TMX4, TNF, TNFRSF9, TNFSF12, TNFSF12-TNFSF13, TNK1, TNK2, TOMM22, TONSL, TOP2A, TOR2A, TPM2, TPM4, TPP2, TPT1, TRAF7, TRANK1, TRPC3, TRRAP, TSC22D1, TSPAN5, TSTD1, TTBK2, TTC14, TTC16, TTYH2, TUBA3C, TUBD1, TXNL4A, TYW5, UBE2E1, UBE2E2, UBR1, UBR2, UBXN7, UCHL3, UNC13B, UNC5C, UPB1, UPK3B, USF1, USH1G, USP1, USP10, USP13, USP47, UTP15, UTS2, UVRAG, VAMP3, VAMP7, VASN, VCAM1, VCF1, VCP, VMP1, VN1R2, VOPP1, VPREB3, VPS28, VPS37C, VPS39, VPS4A, VPS72, VSTM4, VSTM5, VSX1, VWCE, WBP4, WDFY4, WDR53, WDR73, WDR75, WDR89, WHAMM, WHR1, WIPI1, XKR7, XRCC2, XRN2, XRRA1, YBX2, YEATS2, YOD1, YWHAG, ZBED1, ZBED5, ZBED8L, ZBTB12, ZBTB4, ZBTB49, ZC3H13, ZC3H18, ZC3HC1, ZCCHC14, ZDHHC19, ZDHHC3, ZDHHC7, ZFPM1, ZFY, ZKSCAN5, ZMAT3, ZNF135, ZNF16, ZNF250, ZNF251, ZNF326, ZNF34, ZNF385D, ZNF394, ZNF469, ZNF479, ZNF517, ZNF595, ZNF639, ZNF644, ZNF655, ZNF665, ZNF677, ZNF679, ZNF687, ZNF7, ZNF70, ZNF713, ZNF716, ZNF718, ZNF727, ZNF789, ZNF79, ZP3, ZSCAN1, ZSCAN18, ZSCAN2, ZWILCH
Column: mmc4.xlsx-Table_S3_Random_CNV_regions-gene; mmc4.xlsx-Table_S3_Random_CNV_regions-hgnc_symbol

Genes (101): ABAT, ADAMTSL1, AHCTF1, AKT3, ALLC, CAMSAP1, CAND2, CARHSP1, CEP170, CHL1, CNST, CNTN4, CNTN6, COLEC11, COX20, CRBN, CRHR1, DCDC2C, DENND4C, DESI2, DIP2C, DRC8, GCSAML, GEMIN4, GLOD4, GLT6D1, HAUS6, HNRNPU, HTR7, IL5RA, INSR, KANSL1, KCNT1, KIF13A, KIF26B, LARP4B, LRBA, LRCH4, MAB21L2, MAPT, MBD5, METTL22, MKRN2, MPHOSPH8, MYT1L, NIPBL, NLRP3, NUP153, NUP155, NXN, OR1C1, OR2G6, OR2L2, OR2L3, OR2M4, ORC4, PABPC4L, PGBD2, PLIN2, PMM2, PRSS48, PSPC1, PXDN, RAF1, RGPD3, RPL32, RPP30, RPS3A, RPS6, RRAGA, SCCPDH, SDCCAG8, SH3BP5L, SH3D19, SMYD3, SNTG2, ST6GAL2, STH, TFB2M, TMEM186, TPO, TRIM58, TRNT1, TSEN2, USP7, VPS53, WDR70, ZBTB18, ZMYM2, ZMYM5, ZNF124, ZNF496, ZNF557, ZNF669, ZNF670, ZNF672, ZNF675, ZNF681, ZNF692, ZNF695, ZNF737
Column: mmc5.xlsx-Table_S4_Group_A-gene

Genes (786): AATF, ABCC1, ABCC6, ABHD11, ABR, ACACA, ACP1, ACP6, ADAMTS16, ADAMTS17, ADAP1, ADCK5, ADCYAP1, ADD1, ADM2, ADORA2A, AEBP2, AFF2, AGPAT5, AHRR, AIFM3, AIMP2, AKAP10, AKNA, ALAD, ALDH1A3, ALDH3A1, ALDH3A2, ALG12, ALKBH5, AMBP, AMN, AMZ1, ANGPT2, ANKMY1, ANKRD34A, ANKRD35, ANKRD37, ANKRD61, ANKRD9, ANO7, ARFRP1, ARHGAP28, ARHGEF10, ARSA, ARVCF, ASB7, ASPNAT, ATG4B, ATP2A1, ATP6V1G1, ATPAF2, ATR, ATXN2L, B3GAT1, B9D1, BAG5, BAIAP3, BAZ1B, BCL7B, BCL9, BCR, BDH1, BOK, BRAT1, BRD1, BRD10, BRD9, C1QTNF1, C22orf15, C22orf39, C6orf120, C8orf33, C9orf43, CABIN1, CACNA1H, CANT1, CAPN10, CATSPERQ, CCDC102B, CCDC110, CCDC127, CCDC154, CCZ1, CD160, CD19, CD99L2, CDC16, CDC26, CDC42BPB, CDC42EP5, CDC45, CDR2, CEP104, CEP19, CEP72, CERS3, CFAP96, CGNL1, CHAMP1, CHCHD10, CHD1L, CHKB, CHLSN, CHML, CHST12, CHSY1, CIMAP1B, CINP, CKB, CLCN7, CLDN23, CLDN3, CLDN5, CLIP2, CLMP, CLN8, CLPTM1L, CLTCL1, CLUL1, CNOT3, COL27A1, COL6A1, COL6A2, COLEC12, COMMD5, COMT, COPS3, COX19, CPLX1, CPSF1, CPT1B, CRELD2, CRKL, CSMD1, CTBP1, CTNND2, CTSB, CYP2W1, CYP4V2, CYTH1, CYTH3, D2HGDH, DACT2, DAGLB, DDT, DDTL, DDX51, DDX52, DENND6B, DERL3, DFFB, DGAT1, DGCR2, DGCR6, DGCR8, DGKQ, DHRS11, DIS3L2, DLG1, DLGAP1, DLGAP2, DLL1, DMRT1, DMRT2, DMRT3, DNAAF3, DNAJB6, DNAJC30, DOCK4, DOCK8, DOK6, DRG2, DTYMK, DUSP14, DUSP28, DYNC1H1, DZIP3, ECEL1, EEF1A2, EEF2K, EIF2AK1, EIF3B, EIF3C, EIF4H, EIF5, ELFN1, EMILIN2, ENGASE, ENOSF1, EP400, EPB41L3, EPN2, EPS8L1, ERI1, ERICH1, ERMARD, ERMP1, ESYT2, EXO1, EXOC3, FAHD1, FAM120B, FAM149A, FAM167A, FAM193A, FAM220A, FAM53A, FARP2, FAT1, FBXL6, FBXL7, FBXO25, FBXO45, FBXW10, FCAR, FDFT1, FGFR3, FGFRL1, FH, FKBP15, FLCN, FLII, FMN2, FMO5, FNTA, FOXC1, FZD9, GABRA3, GABRD, GABRQ, GAK, GALNT9, GAS6, GET4, GGNBP2, GGT1, GGT5, GID4, GJA5, GK5, GLB1L2, GLB1L3, GLDC, GLIS3, GMDS, GMEB2, GNA12, GNAZ, GNB1, GNB1L, GNPTG, GP6, GPC1, GPER1, GPHRA, GPHRB, GPR146, GPT, GRAMD1B, GRAP, GREM2, GRID2IP, GRK4, GSTT2B, GTF2I, GTF2IRD1, GTF2IRD2, GUCD1, HAGH, HAUS3, HCFC1, HDAC10, HDHD3, HDLBP, HELT, HELZ2, HES5, HGSNAT, HIRA, HOOK3, HSD3B2, HSP90AA1, IDUA, IFT140, IGF1R, IGLL1, IL33, ING5, INTS1, IQCE, IRX1, IRX2, IRX4, ITGA10, KANK1, KBTBD11, KCNQ2, KCNT2, KCNV2, KDELR2, KDM4C, KIF12, KIF1A, KIFC2, KLC1, KLHDC7B, KLHL22, KLKB1, L3MBTL4, LAIR1, LAT, LAT2, LENG1, LENG8, LENG9, LETM1, LFNG, LGALS3BP, LHX1, LILRA1, LILRA2, LILRA4, LILRA5, LILRA6, LILRB1, LILRB2, LILRB3, LILRB4, LILRB5, LIMK1, LIX1L, LLGL1, LMBR1, LMF1, LMF2, LPCAT1, LPIN2, LRP2BP, LRRC28, LRRC47, LRRK1, LRRTM4, LYSMD4, LZTR1, MAD1L1, MAEA, MAFK, MAP1LC3C, MAPK1, MAPK11, MAPK12, MAPK7, MAPK8IP2, MAPK8IP3, MARK3, MBOAT7, MCPH1, MECP2, MED10, MED9, MEF2A, MEGF6, MEIOB, METTL4, MFAP4, MFHAS1, MICALL2, MIEF2, MIF, MIOX, MLANA, MLC1, MMEL1, MMP11, MMP17, MNX1, MOK, MORC1, MOV10L1, MPRIP, MPV17L, MRM1, MRPL36, MRPL40, MRPS34, MSANTD1, MSRA, MSRB1, MTMR9, MUC20, MXD4, MYADM, MYH11, MYL12A, MYL12B, MYL5, MYO15A, MYO19, MYOM1, MYOM2, NADK, NBPF10, NBPF11, NBPF12, NCAPG2, NCAPH2, NCBP2, NCF1, NDC80, NDE1, NDUFA10, NDUFB10, NDUFS6, NEIL2, NELFA, NEU4, NFATC2IP, NICOL1, NKD2, NLRP12, NLRP2, NME3, NOC4L, NOM1, NOMO1, NOMO3, NOP14, NOTCH2, NOXO1, NPIPA1, NPIPA5, NPIPB4, NPIPB9, NRG3, NRROS, NRXN1, NSUN2, NSUN5, NT5M, NTAN1, NUBP2, NUDT1, NUDT17, OCM, OPCML, OPN3, ORM2, OTOS, P2RX6, PAK2, PANK4, PANX2, PAQR9, PASK, PCBP3, PCGF3, PCOLCE2, PCSK6, PCYT1A, PDCD1, PDCD2, PDCD6, PDE6B, PDLIM3, PDXDC1, PDZD4, PDZK1, PEMT, PEX11B, PEX26, PHF10, PHGDH, PI4KA, PIAS3, PIGB, PIGG, PIGW, PIGX, PIGZ, PIM3, PINX1, PLCH2, PLD5, PLD6, PLEKHA5, PLEKHG4B, PLS1, PLXNA3, PLXNB2, PMS2, POLE3, POLN, POLR3C, POLR3E, POLR3GL, POMK, PPDPF, PPIL2, PPM1F, PPP1R12C, PPP1R13B, PPP1R16A, PPP1R3B, PPP1R7, PPP2R5C, PPP6R2, PRDM16, PRKAB2, PRKCG, PRKCZ, PRODH, PRPF31, PRPF4, PRPF8, PRPSAP2, PRR16, PRSS55, PRSS56, PSMB1, PSMG3, PTK6, PTPRH, PTPRN2, PUS1, RAB27A, RAB36, RAB39B, RABEP2, RABL2B, RAC1, RAI1, RANBP1, RANBP6, RASA3, RASD1, RBFOX3, RBM8A, RCOR1, RDH13, RECQL4, RFC2, RFX3, RGL4, RGS12, RGS3, RGS7, RILP, RNF112, RNF115, RNF168, RNF183, RNF212, RNF32, RNF4, RNPEPL1, RP1L1, RPA1, RPH3AL, RPL10, RPL3L, RPL8, RPS2, RPS9, RRN3, RSL24D1, RSPH10B, RTEL1, RTN4R, RTN4RL1, RTP5, RUMY2, SBF1, SCARF1, SCARF2, SCN3B, SCO2, SCRT1, SDF2L1, SDHA, SENP5, SERPIND1, SERPINF1, SERPINF2, SFSWAP, SH2B1, SH3BP2, SH3YL1, SHANK3, SHMT1, SLBP, SLC12A7, SLC25A1, SLC26A1, SLC2A11, SLC31A1, SLC31A2, SLC33A2, SLC35G5, SLC39A4, SLC43A2, SLC47A1, SLC47A2, SLC51A, SLC52A2, SLC6A4, SLC6A8, SLC75A1, SLC7A4, SLC9A3, SMARCA2, SMARCB1, SMCHD1, SMCR8, SMIM1, SMOC2, SMYD4, SNAP29, SNED1, SNRPA1, SNRPD3, SNX25, SNX8, SORBS2, SOX7, SOX8, SPECC1, SPECC1L, SPNS1, SPON2, SPSB3, SRD5A1, SREBF1, STK25, STMN3, STX1A, SUN1, SUSD2, SYCE3, SYNM, SYNRG, SYT5, TACC3, TADA2A, TANGO2, TBL2, TBL3, TBP, TBX1, TBX15, TCF12, TDRP, TECPR2, TELO2, TFDP2, TFRC, TGIF1, THAP4, THAP7, THBS2, THOC1, TIMM22, TIMP2, TLCD2, TLR3, TM2D3, TMC4, TMEM129, TMEM175, TMEM18, TMEM184A, TMEM200C, TMEM204, TMEM255B, TMEM52, TMLHE, TMX3, TNC, TNFAIP2, TNFRSF13B, TNFRSF14, TNFSF15, TNFSF8, TNIP2, TNK2, TNKS, TNNI3, TNNT1, TOM1L2, TONSL, TOP3A, TOP3B, TP73, TPPP, TPRG1L, TRABD, TRAF3, TRIP13, TRMT2A, TRMT61A, TRPC1, TSEN34, TSR3, TTC23, TTYH1, TTYH3, TUBGCP6, TUFM, TVP23B, TXNIP, TXNRD2, TYMP, TYMS, U2SURP, UBASH3B, UBE2I, UBE2L3, UBE2QL1, UBE3C, UBXN7, UFSP2, UHRF2, ULK1, ULK2, UNC13C, UNCX, UNKL, UPB1, UPF3A, UQCRC2, USP14, USP18, USP36, USP42, UVSSA, VIPR2, VLDLR, VPREB3, VPS28, VPS37D, VWA3A, WARS2, WDR20, WDR27, WDR31, WDR53, WDR81, WRAP73, XKR6, XRCC3, XRN1, YDJC, YES1, YPEL1, ZBED4, ZBTB14, ZDHHC11, ZDHHC19, ZDHHC4, ZDHHC8, ZFAND2A, ZFP37, ZFP42, ZFYVE21, ZFYVE28, ZGPAT, ZNF141, ZNF16, ZNF202, ZNF250, ZNF331, ZNF34, ZNF517, ZNF595, ZNF596, ZNF618, ZNF697, ZNF7, ZNF70, ZNF721, ZNF732, ZNF74, ZNF813, ZNF839, ZNF853, ZNHIT3
Column: mmc5.xlsx-Group_B-gene

Paper: PMC12136785
